Paper: PMC13631258
Gene lists read by software from the paper's tables and supplementary files (Rummagene). Names were converted to human gene symbols, whatever the organism studied; row order is not kept.

Column: 41419_2026_9052_MOESM4_ESM.xlsx-Sheet1-Gene_name
Genes (30): ACO2, ACSL4, ACTB, AIFM2, CHAC1, CS, DDIT3, DHODH, DLD, DLST, FH, HMOX1, IDH3A, IDH3B, IDH3G, KDM6B, L2HGDH, LDHA, LDHB, MDH1, MDH2, OGDH, PTGS2, SDHA, SDHB, SDHC, SDHD, SUCLA2, SUCLG1, TFRC

Column: 41419_2026_9052_MOESM6_ESM.xlsx-Sheet1-Gene_name
Genes (7): ATF3, CHAC1, DLD, DLST, KDM6B, L2HGDH, OGDH
